Gene lists read by software from the paper's tables and supplementary files (Rummagene). Names were converted to human gene symbols, whatever the organism studied; row order is not kept.

Genes (42): ADGRG1, ALDH3A2, ASXL3, ATN1, CC2D2A, CEP290, CHD3, CTU2, DLG4, DMPK, EHMT1, FDFT1, FTO, HACE1, HIC1, HNRNPH2, LMBRD2, MEF2C, NPC1, NPHP1, NTRK2, OCA2, PNPT1, POLR2A, POLRMT, PTP4A1, PXDN, RBMX, SATB2, SCN1A, SCN8A, SMC1A, SPTBN1, STXBP1, TBR1, TMEM237, TMEM67, TNPO2, TOR1A, VPS4A, WDR62, WWOX
Column: 41525_2025_Article_521.nxml-Table_2-Gene

Genes (30): ALDH3A2, CC2D2A, CEP290, CTU2, DLG4, FDFT1, FTO, HIC1, HNRNPH2, LMBRD2, NPC1, NTRK2, PNPT1, POLR2A, POLRMT, PTP4A1, PXDN, RBMX, SCN1A, SCN8A, SMC1A, SPTBN1, TBR1, TMEM237, TMEM67, TNPO2, TOR1A, VPS4A, WDR62, WWOX
Column: 41525_2025_521_MOESM2_ESM.xlsx-Supplementary_Data_1-Unnamed_2

Paper: PMC12381280
